Paper: PMC9203004
Gene lists read by software from the paper's tables and supplementary files (Rummagene). Names were converted to human gene symbols, whatever the organism studied; row order is not kept.

Column: ppat.1010555.s001.xlsx-Tat_Join_Rep_1_and_2-Unnamed_20
Caption: protein might bind. In replicate experiments (n = 2) we performed MACS2 peak calling (**S1 Table**)  MACS2 peaks of ChIP-seq using antibodies against FLAG and Tat after treatment with DMSO or PMA/i for 24 h.(XLSX)  Click here for additional data file
Genes (32): VRK3, AFF3, ZNF532, PIGG, SCN4A, PPM1L, NPAS3, LINGO2, PFKFB4, SLIT3, PIK3CA, ZHX2, NBN, NEK11, CD96, EGFR, NAV1, FOXP1, PAX3, LRRC4B, PGS1, CDH23, TMEM135, PPARA, SPSB1, SLCO1B3, TDRD9, COL28A1, C2orf76, TBC1D5, SCAI, DCTN4

Column: ppat.1010555.s001.xlsx-Tat_Join_Rep_1_and_2-Unnamed_21
Genes (32): ID1, PGS1, CD96, NBN, TDRD9, C2orf76, PAX3, PFKFB4, PIGG, SLCO1B3, COL28A1, TBC1D5, SCAI, AFF3, PPM1L, SCN4A, NPAS3, ZHX2, NEK11, FOXP1, VRK3, SLIT3, LINGO2, LRRC4B, PIK3CA, TMEM135, NAV1, PPARA, ZNF532, CDH23, EGFR, DCTN4
